Paper: PMC9106329
Source: Rummagene, which extracts columns of genes from supplementary tables. Genes are given as human symbols even where the study used another organism, and not in the table's order.

Column: elife-72313-supp1.xlsx-1F_-_antibodies-Antigen
Caption: al., 2014; Kwon et al., 2013; He et al., 2016; Liepelt et al., 2016; **Supplementary file 1A**  Supplementary tables
Genes (11): CD19, CD38, CD4, CD86, CD8A, CXCR4, FAS, IRF4, PTPRC, SDC1, TNFRSF13B
